Paper: PMC11154205
Source: Rummagene, which extracts columns of genes from supplementary tables. Genes are given as human symbols even where the study used another organism, and not in the table's order.

Column: mmc1.pdf-5-Unnamed_0
Genes (11): TYSND1, ABCA13, RGS11, MYH7, FRMPD4, SIRT5, KLHDC4, SEMA6A, KIF20A, TCF7, PCDHGA8
